Paper: PMC6599556
Source: Rummagene, which extracts columns of genes from supplementary tables. Genes are given as human symbols even where the study used another organism, and not in the table's order.

Column: v1.xml-Table_1-Locus
Genes (8): HLA-C, HLA-A, HLA-DQA1, HLA-DPA1, HLA-B, HLA-DPB1, HLA-DRB1, HLA-DQB1
